Source: Rummagene, which extracts columns of genes from supplementary tables. Genes are given as human symbols even where the study used another organism, and not in the table's order.

Genes (7): AMPH, CDH1, CDKN2A, EMX1, NKX6-1, RPRM, SORCS3
Column: v1.xml-Table_1-Gene

Paper: PMC4592454
